Gene lists read by software from the paper's tables and supplementary files (Rummagene). Names were converted to human gene symbols, whatever the organism studied; row order is not kept.

Genes (19): TP53I13, GNGT2, LAP3, SYT13, RGS14, CORO6, COL16A1, PHOSPHO1, GIT1, MED28, F12, ABI3, SNX19, ASPHD2, SLC34A1, PFN3, HCRTR1, B4GALNT2, ANKRD13B
Column: Table_2.docx-0-Top_20_gene; fgene-09-00179.nxml--Gene
Caption: HaploReg presented all of the SNPs that are in LD with our **2**  Click here for additional data file

Genes (278): ZNF143, HPS4, CLCA2, PDSS2, SSH2, HOXA4, SLC10A7, GBE1, TFIP11, SPARCL1, RALGPS1, KANK2, RFPL3, INMT, LYZL4, FAM209B, CHST1, BPIFC, ELF2, SAYSD1, CLCA1, DENND3, AGBL1, UBA3, ACBD7, BTC, CLCA4, COL16A1, MRPL22, SMYD2, SYT13, HPSE2, DNAJC3, HOXA9, MAP2K4, NSMCE3, LHFPL6, LRCH1, ZNF705A, RANBP9, MMP3, NAA15, B4GALNT2, MAEL, CCHCR1, ASPHD2, ADGRE3, DCBLD2, GARNL3, DOCK2, ATP13A4, HOMER2, CD74, OR2L8, TPCN2, C1QL3, ZSWIM4, OR52K1, SIGLEC14, MMP15, ZC3HAV1L, KCNK7, LTBP3, MMP12, C19orf53, TMF1, PCNX2, TPST2, KIF4B, ANKRD13B, KDM4C, VWC2, PABPC3, SPATC1L, CRYL1, RGS14, DGKB, SNX19, UROS, PEF1, EOGT, TGM4, OLAH, TIMM13, FAM209A, ZNRD2, ANGPTL2, RTF2, GNGT2, UBE2K, PFN3, PRR7, RASGEF1A, SPC24, ST3GAL6, MIER3, YEATS2, GSDMB, UTRN, IPO5, NKX2-2, CD59, LAIR2, EMILIN3, WEE1, OR52K2, OLIG3, TINAGL1, C6orf89, DOCK4, OTX2, PPIL1, FAM151B, RPN1, ATF7IP, RFX4, TYK2, WHAMM, PATJ, TRNT1, PHTF2, IKZF3, GCLC, DIAPH1, TRIB3, LILRA2, CALML3, ALDH18A1, CEP126, TANGO6, ELF5, FSD2, HOXA3, ACTL8, OR2AK2, ACSM2B, CARD8, ASPRV1, RTCB, MMP1, CD300E, GPR55, TET3, DDX60L, ADAM12, TP53I13, LPIN3, RIC8B, GRK6, ZNF608, ACSM1, FAM89B, ASTN2, P2RY2, FZD2, FTCD, PKD1L2, NOCT, TMEM42, HOXA11, RPP38, PSORS1C2, ILDR2, IL5RA, EAF2, GIT1, ANGPTL5, HOXA7, TCF7L1, CLEC4A, GPR156, CCK, HOXA10, IQCB1, PSORS1C1, ANGPT2, MAP3K11, MKLN1, RPS14, PCBP1, ITM2C, CORO6, HRH2, EHBP1L1, TENT2, CAVIN2, OR4D1, TAOK1, RAI1, ABI3, CXXC4, MED28, DOCK6, F12, MCPH1, SOHLH2, SNAP91, MGARP, KIF15, ESR1, ING2, FHDC1, PHOSPHO1, XRN2, RNASE3, C2CD4A, TRPM6, HOXA6, FCHSD2, NDUFC1, CMIP, ACTN1, VPS13C, ZNF333, NKAIN2, ZBTB8A, RBM17, SPMIP8, AAMDC, MMP21, NKX2-4, PRDM11, AMER2, ZNRF3, PTPN14, HOXA5, CRBN, ZNF319, SH3BP4, ARL6IP5, TCF19, TBC1D20, ANKRD34B, TMEM53, PTER, YJU2B, RTN4RL1, SLC45A4, INTS4, SLC15A2, NOS2, SLC34A1, RBCK1, HAS1, DBN1, FBXO3, UGGT2, FMNL2, GCNT7, PDE4A, GLP1R, ZNF277, TCTN3, TRHR, LAP3, BBS2, AQP11, FOXD3, CLNS1A, NXN, POU5F1, NRSN2, RSF1, ZPBP2, XKR4, SPDL1, CNGB1, CALML5, OGFOD1, USB1, NABP1, EPB41L2, GPATCH8, GFPT2, SIGLEC5, SRRD, LDLR, HCRTR1
Column: Table_1.docx-0-gene
Caption: Results of gene-based analysis using VEGAS2 were reported in Supplementary Table **1**  Click here for additional data file

Paper: PMC5964872
